Gene lists read by software from the paper's tables and supplementary files (Rummagene). Names were converted to human gene symbols, whatever the organism studied; row order is not kept.

Genes (96): ABLIM3, ADAM28, ADAMTSL5, ADRA1A, AK3, ALOX15, ARHGEF15, C17orf67, CD28, CD68, CEACAM16, CHRM3, CLDN16, CLEC1B, COBLL1, CST6, CYP7B1, DCBLD2, DHDH, DOCK9, DYNLL2, EEF1A2, EHD3, EMP2, EPAS1, FBLN2, FICD, GADD45A, GJA5, GRAMD1B, HECW2, HEY1, HHLA2, HTR2B, IL6R, IP6K2, KCNE3, KCNN3, LPAR2, LRP12, MCFD2, MEPE, MEX3A, MFAP5, MMP1, MMP12, MT3, MYCBP2, MYCT1, MYH15, MYOM3, NAF1, NEFM, NLRC4, NPY1R, NQO1, NREP, OLFM1, OLFM2, PAPPA, PEX26, PHF10, PITX2, PLIN2, PLXNB3, PRDM16, PRDX6, PREX2, PRLR, PTPRB, PTPRM, RAB19, RAB38, RASSF4, RNF144A, SAMD12, SCARB1, SELENOP, SEMA3F, SH3BP5L, SHROOM4, SLC16A14, SLCO2A1, SOX4, SPOCK2, SPRY3, ST8SIA1, TBXAS1, TC2N, THBS4, TMEM109, TPGS1, TRMO, TSPAN2, WDR91, WIF1
Column: 12864_2017_4400_MOESM3_ESM.xlsx-TX_Diet-Unnamed_7
Caption: associated with diet; however, 118 genes (71 upregulated in the flushing group, Additional file **3**)  Within-breed diet effect. List of genes that were differentially expressed between the two diet conditions in Finnsheep, Texel and F1 crosses. (XLSX 30 kb)

Genes (19): ARSH, AXDND1, CA5A, CCDC42, CNTN6, CSRP3, DHX58, KRT8, LMOD2, LTA4H, NPVF, OAS2, PCNX2, RIGI, SEC16B, SERPINE1, SLC6A14, STS, TPRG1
Column: 12864_2017_4400_MOESM3_ESM.xlsx-F1_Diet-Unnamed_7

Genes (29): ABLIM3, ADAMTSL5, CEACAM16, COBLL1, CST6, CYP11A1, CYP7B1, DCAF17, DCBLD2, DIS3L2, EHD3, EPAS1, FBLN2, FICD, GRAMD1B, LPAR2, MCFD2, MFAP5, MGAM, MYOZ2, NPY1R, PAPPA, PLXNB3, SCARB1, SEMA3F, SLC35F5, SYT7, TC2N, TSPAN2
Column: 12864_2017_4400_MOESM4_ESM.xlsx-FSvTX-Unnamed_7
Caption: highest number of genes were differentially expressed between Texel and F1 crosses (Additional file **4**)  Between-breed diet effect. List of genes that were differentially expressed between Finnsheep and Texel; Finnsheep and F1 crosses; and Texel and F1 crosses with diet as a second factor. (XLSX 26 kb)

Genes (49): ABLIM3, ACTA1, ADAMTSL5, ADGRL3, ADRA1A, AKAP6, ARSH, BRINP3, C17orf67, CA5A, CALN1, CEACAM16, CFAP107, CFAP221, CLDN16, COLGALT1, CSRP3, CST6, EEF1A2, EHD2, EYA4, GPRC5A, HAND1, HHLA2, HMGA1, KRT8, LGI2, LMOD2, LTA4H, MFAP5, MGAM, MKRN3, MT3, NEIL2, NTNG1, PAX3, PLA2G4A, PLAUR, PLEKHB1, PLIN2, PRLR, SLC66A1, THBS4, THSD7B, TPRG1, TRH, VIT, WDR91, WIF1
Column: 12864_2017_4400_MOESM4_ESM.xlsx-TXvF1-Unnamed_7

Genes (15): AHSP, C1QL2, CA5A, CHGB, CPNE7, CYP19A1, ELAPOR1, GCG, IL33R, MMP13, OXT, SERPINA5, SPP1, TFF2, TRH
Column: 12864_2017_Article_4400.nxml--Gene_name
Caption: as being biological replicates, which were used for conducting differential expression analyses. There were 1**2**  List of 20 candidate genes based on differential expression analysis. Differential expression level of the genes for different comparisons are available in the additional files listed under “Additional files (AF)” columnBMX*CSRP3ARGHEF18*ADAMTSL5CST6ABLIM3CA5AFBLN2EPAS1CYP7B1BMP6CNTN4HBB*MEPEPAPPASCARB1CYP11A1SLC7A11GRAMD1BPRLRPLIN2

Genes (18): ABLIM3, ADAMTSL5, BMP6, CA5A, CNTN4, CSRP3, CST6, CYP11A1, CYP7B1, EPAS1, FBLN2, GRAMD1B, MEPE, PAPPA, PLIN2, PRLR, SCARB1, SLC7A11
Column: 12864_2017_Article_4400.nxml--Gene_Name

Genes (505): A2M, AAK1, ABAT, ABCB4, ABI3, ABLIM3, ACE2, ACOT11, ACSL4, ACSL5, ACTR3, ACVRL1, ADAM22, ADAMTS1, ADAMTS15, ADAMTS20, ADAMTSL5, ADCY4, ADGRL4, ADRA2A, ADRB1, AFMID, AIFM1, ALDH3B2, ALDOC, ANGPTL6, ANK1, ANKRD1, ANKRD2, ANKRD37, ANOS1, APBB1, APBB2, ARAP3, ARF6, ARHGAP24, ARHGDIB, ARHGEF15, ARHGEF6, ARL15, ATP2B2, BCL2A1, BCL6B, BDNF, BGN, BMP6, BRF1, C1QL3, C1QTNF5, C2CD2L, C6orf163, CA2, CALCRL, CALM2, CAPN6, CASP7, CCDC148, CCDC69, CCDC80, CCL21, CCM2L, CCN1, CCND3, CCNYL1, CD1D, CD24, CD83, CD93, CDH5, CDK17, CEACAM16, CFAP58, CHAC2, CHMP4C, CHRFAM7A, CHRNE, CLDN16, CLEC2B, CLGN, CLMN, CNGA3, CNTN4, CNTNAP2, COBLL1, COL15A1, COL28A1, COL6A6, COL8A1, COQ10B, CORIN, COXFA4L3, CPEB4, CPT1C, CPXM2, CRIM1, CROCC, CRYAB, CTNND2, CYP11A1, CYP26B1, CYP7B1, CYYR1, DCBLD2, DDB1, DIPK2B, DKK2, DLC1, DLK1, DLL4, DNAJB4, DNAJC15, DNER, DOC2B, DPP10, DPT, DPYS, DRAM1, DSE, DUSP1, DUSP6, DYNC1LI2, DZANK1, ECEL1, ECHDC1, ECI1, EDN1, EDNRB, EFNA1, EFNB2, EGFL7, EHD3, EHD4, ELAPOR1, ELN, EMB, EMCN, EMP1, ENC1, ENDOD1, ENO2, EOGT, EPAS1, EPHA5, ERG, ESAM, EXD2, EXOC6, F8, FABP5, FADS3, FAM110D, FAM169A, FAM174B, FAM180B, FAM241A, FAM78B, FBLN2, FBP1, FDX1, FGD5, FGF12, FGR, FICD, FN1, FNDC1, FNDC5, FOS, FOXC2, GALNT13, GALNT16, GASK1B, GATA2, GBP5, GCNT7, GFOD1, GFPT2, GGH, GJA5, GLDN, GLP1R, GNA14, GNGT1, GNGT2, GPR146, GPR149, GPRIN3, GPSM3, GRAMD1B, GRIA4, GRIK2, GRIP2, GRK3, GSAP, GTF2H1, H1-6, HCRTR1, HECW2, HEY1, HHLA2, HID1, HOGA1, HTR2B, IFT122, IL13RA2, IL23A, IL33, IL6, IMPDH2, INPP4B, IRX3, ISYNA1, ITGA1, ITGA5, ITGA9, ITGB4, ITIH4, ITPRID2, IZUMO1, JAKMIP2, JCAD, JPH1, JUNB, KANK3, KCNE3, KCNIP4, KCNK1, KCNMB3, KCNT1, KDR, KIAA0040, KIF5C, KLF2, LAMA1, LAMA5, LDB2, LDHAL6B, LMO2, LMTK3, LPAR2, LPAR6, LPCAT2, LRP11, LRP12, LRRC20, LRRC71, LRRC8C, LYL1, LYVE1, MACROH2A2, MAGEE2, MAP2K1, MAP3K11, MAPK12, MAPRE2, MARCHF3, MBNL1, MCAM, MCFD2, MECOM, MET, METRNL, MEX3A, MFAP5, MFRP, MFSD2B, MGAM, MGAT4C, MICAL2, MMP24, MMP28, MMRN2, MORN3, MRS2, MTMR2, MYCBP2, MYCT1, MYH15, MYOZ2, MYOZ3, MYRIP, NALF1, NEBL, NEDD4, NFKBIZ, NME9, NMNAT1, NOD1, NOTCH4, NOVA2, NPNT, NPR1, NPY1R, NQO1, NR4A1, NT5C1A, NTN4, NTNG1, NTS, NUDT19, NUDT4, NYAP2, ODAD3, OLFM1, ORAI1, OSBPL3, OSMR, P2RX1, P2RY6, PACS1, PAPPA, PARVB, PCDH1, PDE3A, PDE3B, PDE6B, PDGFB, PDGFC, PECAM1, PERP, PFKP, PGM2, PHOSPHO1, PHYHIP, PI16, PIGZ, PIM3, PIP5K1B, PKIB, PLA2G4D, PLB1, PLCG2, PLEKHA1, PLEKHA7, PLEKHD1, PLGRKT, PLIN5, PLPP1, PLSCR5, PLVAP, PLXNB3, PLXND1, PMAIP1, POPDC2, PPM1E, PPTC7, PRADC1, PRDM16, PREX1, PREX2, PRKCB, PRKCH, PRKX, PROCR, PRRX1, PSMB8, PTGER3, PTGS1, PTPN12, PTPRB, PTPRE, PTPRM, PUS7L, PWWP2B, RAB27A, RAMP2, RAPGEF1, RAPGEF3, RAPGEF5, RASAL2, RASGRP3, RASIP1, RASL12, RASSF7, RBM20, RBMX, REEP5, RELN, RGS5, RGS6, RHBDF2, RHOB, RIPK1, RIPK3, RMDN2, RND3, RNF128, RNF144A, ROS1, RPS26, RPS6KA3, RPS6KL1, RUFY4, S100A10, S1PR1, SAMD4A, SBSPON, SCARB1, SCARF1, SELP, SEMA3F, SEMA6B, SENP6, SEPTIN11, SERPINA5, SERPINB9, SFRP4, SGK1, SH2D3C, SHANK3, SHD, SHE, SHROOM4, SHTN1, SIAH3, SLC16A14, SLC17A9, SLC25A29, SLC25A4, SLC35D2, SLC35F5, SLC45A4, SLC60A1, SLC6A17, SLC7A11, SLC9B2, SLCO2A1, SLCO4C1, SLPI, SMG6, SNCG, SORT1, SOX13, SOX17, SPAG17, SPMIP5, SPNS2, SPOCK2, SRCIN1, SRRM5, ST3GAL2, ST3GAL6, ST8SIA1, STAB1, STAC2, STARD13, STARD8, STAT2, STAT3, STEAP3, STOX1, STXBP1, SUSD5, SYT7, TAB1, TAP1, TBC1D30, TBC1D8B, TC2N, TDRD9, TEAD4, TEK, TFPI, THSD7A, TIE1, TINAGL1, TJP2, TLR2, TM4SF1, TM4SF18, TMED5, TMEM109, TMEM204, TMEM61, TMOD3, TMTC1, TNRC6C, TNXB, TPH2, TRIM47, TRPM6, TSPAN12, TSPAN2, TSPAN33, TTC39B, TTLL7, TUB, TYRO3, UBXN2A, UBXN2B, UGT8, UNC13D, USP25, USP38, VIT, VPS8, VSIG2, VWF, WARS1, WDR47, WIF1, XYLB, YIPF4, ZBTB46, ZFP36, ZNF382
Column: 12864_2017_4400_MOESM5_ESM.xlsx-F_FSvTX-Unnamed_7
Caption: the smallest number of DEGs was found between Finnsheep and F1 crosses (Additional file **5**)  Differential expression between flushing-diet sub-groups. List of genes that were differentially expressed between a subset of Finnsheep and Texel; Finnsheep and F1 crosses; and Texel and F1 crosses maintained on a flushing diet. (XLSX 144 kb)

Genes (246): ABLIM3, ACAN, ACKR3, ACTA1, ACVRL1, ADAMTS1, ADAMTS15, ADAMTS19, ADAMTSL5, ADCY4, ADGRL3, ADIRF, ADPRH, ADRA1A, ADRA2A, AKAP6, ALDH1A1, ANGPTL1, ANK1, ANKRD6, ARFGEF3, B4GALNT3, BGN, BSPH1, C17orf67, C1QTNF5, CA5A, CADM3, CALN1, CAMK2G, CASTOR1, CAV3, CCDC158, CCDC190, CCND3, CD24, CD34, CD68, CDH13, CDH8, CEACAM16, CHAD, CHMP4C, CHRNE, CLDN16, CNBP, CNNM2, CNTN1, CNTN4, COL2A1, CRLF1, CSRP3, CSTA, CX3CL1, CXCL12, CYP26B1, CYP7B1, CYYR1, DCBLD2, DGKG, DKK2, DOCK6, EDN1, EFEMP1, EHD2, ELN, EMCN, ENOX1, EPAS1, ESCO1, FABP4, FAM180B, FAM241A, FBLN2, FBN1, FGD5, FHL5, FMOD, FN1, FOS, FOXC2, FSD1L, GCNT7, GJA5, GLP1R, GPRC5A, GRIP2, HAND1, HEY1, HHLA2, HMGA1, HSPA12B, HTR2B, IBA57, ID1, ID3, IL33, IRX3, ITGB4, ITIH4, ITPRID2, JCAD, KALRN, KANK1, KCNA4, KCNE3, KCNMB4, KL, KLF2, KLHL14, KRT8, LAMA1, LAMA5, LDHAL6B, LGI2, LINGO1, LMO2, LPCAT2, LRRC8C, MAGT1, MALL, MCAM, MCTP1, MET, MFAP5, MGAM, MMP28, MMRN2, MPPED2, MPZ, MYCT1, MYH15, MYOZ3, MYRIP, NEB, NPNT, NPR1, NPY1R, NTNG1, NUDT4, NXN, OLFM1, OLFM2, ORAI1, OSBPL3, PAPLN, PDE3A, PDE3B, PDPN, PEX26, PFKP, PI16, PIGZ, PIK3C2B, PLEKHB1, PLEKHD1, PLPP1, PLXNA4, PLXNB3, PLXNC1, PON3, POPDC2, PRDM16, PREX2, PRLR, PROCR, PTGER3, PTGR1, PTPRB, RAPGEF3, RARG, RASGRP2, RBM20, RBPMS2, RELN, RFX2, RND3, RNF144B, RORB, ROS1, RRAS, S1PR1, SBSPON, SCARF1, SEMA3F, SEMA3G, SERPINE1, SERPINF1, SFXN3, SGCA, SGCG, SHE, SHROOM4, SLAMF6, SLAMF7, SLC45A4, SLC60A1, SLCO2A1, SLIT3, SLITRK5, SLPI, SMAD6, SMTNL1, SNTA1, SOST, SOX13, SPOCK2, SPTLC3, SRCIN1, ST8SIA1, STARD13, STBD1, STK32A, STK4, STOX1, SUSD5, SYBU, SYPL2, TCAP, TCF7L1, TEK, TENT5B, TGFB3, THBS4, THSD7A, THSD7B, TIE1, TINAGL1, TJP2, TM4SF1, TMEM229A, TNFRSF11B, TNXB, TPK1, TPPP, TRH, TSPAN2, VIM, VIT, VSIG2, WDR91, WFDC10A, WIF1, ZC3HAV1L, ZNF354C, ZNF382
Column: 12864_2017_4400_MOESM5_ESM.xlsx-F_TXvF1-Unnamed_7

Genes (40): ACSF2, APBB1, ASTN2, BSPH1, C17orf67, CA5A, CD83, CFAP69, CHRFAM7A, CLEC4G, CNR1, CSF2RB, CSRP3, CTLA4, CYBB, DPP10, ELFN2, ENO2, EYA2, F2RL2, FOSL1, FUZ, FZR1, GRIK2, ITGA11, KRT8, LIF, NABP1, NELL1, NIT2, NRG1, OGG1, PLEKHA1, RARRES1, RCOR2, SERPINE1, SLC32A1, STAC, SV2C, TEKT2
Column: 12864_2017_4400_MOESM5_ESM.xlsx-F_FSvF1-Unnamed_7

Genes (37): ARSH, ART3, AXDND1, CATSPERT, CCDC42, CCDC81, CISH, CNTN6, CPNE4, CSN1S1, CST6, DNAH7, EEF1A2, EMC10, FGFR1OP2, GALK1, IL1RAPL1, IMPG2, KRT7, LMOD2, LTA4H, MAB21L3, MID1IP1, NPVF, PAPPA2, RASL10B, REG4, REV3L, RIGI, ROS1, SEC16B, SH2D4B, SLC6A14, THAP2, TPRG1, TRPA1, ZNF354B
Column: 12864_2017_4400_MOESM6_ESM.xlsx-C_TXvF1-Unnamed_7
Caption: Comparisons involving control diet samples revealed only three DEGs (CST**6**)  Differential expression between control-diet sub-groups. List of genes that were differentially expressed between a subset of Finnsheep and Texel; Texel and F1 crosses; and Finnsheep and F1 crosses maintained on a control diet. (XLSX 19 kb)

Paper: PMC5789708
